Paper: PMC9133109
Gene lists read by software from the paper's tables and supplementary files (Rummagene). Names were converted to human gene symbols, whatever the organism studied; row order is not kept.

Column: 41467_2022_30467_MOESM4_ESM.xlsx-Supplementary_Figure_5_-_OK-Unnamed_19
Genes (10): CCL2, CCL3, CCL5, CD163, CD68, CD86, CXCL10, IL18, IL6, MRC1
